Paper: PMC9388555
Source: Rummagene, which extracts columns of genes from supplementary tables. Genes are given as human symbols even where the study used another organism, and not in the table's order.

Column: v1.xml-Table_2-Gene
Genes (5): ACVR1, ALDH18A1, COL3A1, COL4A1, FBN1
